Paper: PMC7532588
Gene lists read by software from the paper's tables and supplementary files (Rummagene). Names were converted to human gene symbols, whatever the organism studied; row order is not kept.

Column: 13643_2020_1489_MOESM2_ESM.docx-0-S1
Caption: publication or language. A draft search strategy for MEDLINE is provided in Additional file **2**  Additional file 2. Example search strategy for Medline
Genes (16): RPS20 RPS25 RPS17 RPS27 RPS13 RPS28 RPS26 RPS23 RPS29 RPS16 RPS5 RPS21 RPS19 FAU RPS24 RPS15
